Gene lists read by software from the paper's tables and supplementary files (Rummagene). Names were converted to human gene symbols, whatever the organism studied; row order is not kept.

Genes (1847): FAHD1, SH3GLB2, HPS5, LONP2, RBM18, NAA50, STAU1, DDX47, SUPT4H1, CPD, SSR1, SURF1, GLS, PLEKHM2, TPM2, NACC1, NUP54, LARP7, SEC61A1, CD164, EIF4EBP2, SRPRB, AHR, ZNF740, STIMATE, TMEM116, PPP1R35, STK26, ABCB8, TUBGCP6, TMTC2, KLHL36, NUDT19, INPP4A, BRAT1, ARAP2, ORAI1, APH1A, SLF1, LSM1, HELZ, SBDS, CSTB, HDAC4, NSD3, SEH1L, SPAG1, NUSAP1, DCTN5, NANP, KLHL42, PDE4D, NUP85, CCT5, GPN1, GTF2F1, BUB3, WIPI2, PSKH1, DIP2B, SRI, COX20, PYGB, PMPCB, DIAPH1, UPF2, EPB41L2, DNAJC10, MOB3A, MINDY4, SNAPIN, PPP5C, ZSCAN20, DYNLL2, BAZ1B, RCE1, MRPL1, TSN, MARVELD1, SCAMP4, MSL1, E2F4, BMS1, UBE2J2, IFI30, GPR137, PLAA, PSMG2, CAMSAP2, DIDO1, CLCN2, VKORC1L1, STMN1, DPH2, DDX46, PCMT1, WDR82, THAP7, SFPQ, RPP30, PTPN18, RMC1, ABHD3, TMEM167A, TTF2, NCOA4, CYFIP1, RBM10, EXOSC10, FAM168A, PPFIA1, RCL1, CDC42EP4, PURA, ANGPT1, FAM204A, DESI1, PPCS, SARS2, MRPS22, TZMP1, ZNF362, ZCCHC2, OGDH, RAB12, MAPK1, LSS, PBX3, FLVCR1, METTL13, SH3BP5L, HEATR3, CYP2R1, DESI2, NAA20, ATP6V1A, CHST15, WDR33, SELENOH, SURF6, CNN2, HECTD3, SLC8B1, PDHX, FBXL20, SDF2, SNX14, LMAN1, KLHDC10, IKZF5, LTV1, ATP10D, ZHX3, PPP2R1B, SLC12A9, EPOP, LARS2, HINT3, EIF3D, UBOX5, SMIM12, ZFTRAF1, SLC4A2, PATZ1, MPC2, SLC38A2, DCTN2, MAP4K3, DDOST, MED4, PAGR1, SMIM13, LANCL1, PIK3R4, IDH3A, RANBP10, STX16, THAP12, MRTO4, EXTL2, MAPK9, NUTF2, OAS1, SLC16A5, CCT8, UBN1, TMEM258, ZBED4, STAMBP, TAP1, NIT1, ZNF654, METTL5, PLRG1, SF3B6, POLR3K, C1orf116, MCRIP1, PRKCZ, ARF1, RAB40C, DNAJA2, SMCR8, SETD1A, DTX3L, MAP3K7, SAP30BP, DGUOK, YIPF3, CYCS, CRAMP1, COX11, NFX1, SLC30A1, SMC2, UBE2T, SNX33, BLVRA, CRTAP, PSMA2, NOSIP, SS18L2, NELFE, RTL10, SP1, DPF2, CHMP5, TMEM168, NUMA1, AURKAIP1, SPRYD4, DOCK7, PRDX1, PIAS3, ZNF37A, DUSP16, AKIP1, UBE2Q1, ARF5, KLHDC4, AIM2, COX18, BLOC1S6, PRRC2B, XRN2, CISD1, MTLN, POLR2B, NAA60, RHNO1, YME1L1, RALA, WDR48, PABPC1, RNASEH2C, SRRT, UBTD1, SMAD2, DNM1L, ANXA3, DHX32, KATNB1, ZCCHC14, DCPH1, IAH1, PHAF1, DOLPP1, AZI2, TCTN3, DNAAF5, DNAJC14, TXN, SOX12, NFYA, PLK2, HEXIM1, WDR59, DIABLO, SLC49A4, SCML1, NIPA2, DPH3, GATA6, METRN, HDGF, RXRA, BIN3, SQLE, DHX16, UBE2M, PXYLP1, PSMB8, CASP3, RXYLT1, LMAN2, NAXD, TMEM38B, COL7A1, NDOR1, KIF3B, AFF1, RRN3, NCK1, SPG11, ATP5PF, SCOC, CD276, ATG101, CFAP20DC, HEBP1, ZSWIM1, GTPBP2, ALCAM, RNF40, BCL7B, POGK, KIF13B, UBR1, ZNF395, SEC24D, ALDH16A1, GIT1, TMEM147, TARS3, LMBR1, MID2, DENND11, TSPAN3, EDC3, ERCC6, TP53RK, ZCCHC8, CCDC12, RMP64, CES2, GET4, CEP43, CRYZ, BAD, NT5C3A, SSH3, RMI1, TBCC, ZNF664, ATG13, FOSL2, CDKN2C, NXN, ZNF256, NSD1, GSPT1, PSMD3, CNOT1, NADSYN1, GIGYF1, FKBP2, EOLA1, ALG9, ABCB6, UBE3C, ECD, ELOVL4, CTSZ, ABHD17B, GPRIN1, BROX, IL11RA, GAS6, NR4A1, NDUFB2, MRPS12, ITGA5, TMEM250, ZDHHC8, PHLDB2, BBS5, PRKACA, RFT1, PPP4R3B, SLC39A1, SLC31A2, CEBPZ, RNF26, CXXC1, PON2, LRP6, TOR1B, NSMAF, ANKRD40, RASA1, TMEM33, CSGALNACT2, SIRT1, CNPPD1, TMED1, B4GALT3, FBXW7, HINT2, MTERF2, NOP53, SEPTIN10, TRIM44, FAM43A, URI1, MFSD2A, ELOC, KLC2, DEK, PSMC5, RASEF, RASSF1, MORC3, PKM, CTDSPL2, RCN2, CUL1, EFR3A, ACP6, NFU1, ERI2, CCDC61, EMC1, PCDH1, ZBTB40, ERLIN1, THUMPD3, DAPK3, MAPKBP1, TNPO1, ITPRID2, POLR2K, MAD2L2, PPP6C, MRPL42, GRINA, TARDBP, METTL14, QTRT2, LRRC20, POC5, CPNE3, CBARP, RPS11, GLYR1, IDH3G, MYEOV, ZFYVE27, TMEM106B, MEAK7, LRRK1, ZBTB47, ERI1, XPNPEP3, RTCA, HDHD2, UTP25, SEC24C, AIFM1, EXOC7, PIP5K1C, BAZ2A, KIF13A, PRDX3, DDX51, MYO6, IMMT, KDSR, NISCH, SLC1A4, ACOT9, NUDC, POLDIP3, MYL6B, TMEM115, SBF1, NSMCE2, UBIAD1, RNF166, GNB2, SLC39A13, RHEBL1, TADA2A, MITD1, NCK2, DDX18, DZIP1, VPS4A, RITA1, TMX3, TERF2, PPP1R9B, PROSER1, PRPF19, TBC1D8, TXLNA, ROMO1, PCYT1A, TULP3, INO80E, TAP2, CDC123, POLR2A, UBAP1, PHF1, RAD51D, CHD1L, NUDCD3, MRFAP1L1, ADRM1, HEATR6, DDX19B, TAF4, CDK10, TMEM94, DNAJC15, RGS20, TYW5, LRRC57, PAQR4, VAPB, SOHLH2, C16orf95, CKAP5, LCMT1, PTPN9, ACVR1B, SLC35F2, AGAP1, INO80, FAM171B, ZNF274, NQO1, PRMT6, SPTLC1, C3orf38, MRPL9, PPP2R5A, UBE3B, UCN2, NXT1, LPGAT1, SUDS3, EEF1D, PTGR1, ZNF148, EXOC8, RALBP1, UBE2O, NADK, KCTD2, ADCK5, IARS2, RSRC2, ATP6V1B2, FIG4, NUP35, CRLS1, ZNF559, MADD, SMIM30, OAZ2, BCAS4, ODR4, MUTYH, YEATS4, MMS19, AMPD2, MLYCD, SNRNP40, RAB7A, PPP1R7, UNK, DLG5, MAP3K20, GTF2I, CARS2, CTSH, SRD5A1, POLB, KBTBD6, DVL3, TAOK3, HIKESHI, AAR2, SCAMP3, GSTO1, HP1BP3, CORO2A, PDS5A, KLF3, POLA2, DARS2, ADO, MICALL2, LARP4, UCHL5, COLGALT1, GET1, LRRC8A, TLK2, MED19, GSDME, SLAIN2, COG4, RAB14, TTC39C, MTPAP, SIRT3, KCNK1, APPL1, TBC1D20, STC2, UBFD1, SPOP, OSBPL2, NOL7, EIF1, PSMA7, SIK2, BOD1L1, NDUFA3, DDX19A, HSP90AB1, SUGP1, STAT3, SLC35E1, PRDX4, SUFU, RIMOC1, CHRNB1, LRRC42, EIF3M, SRF, TTC4, NUP93, PPIC, WDFY1, CSNK2B, PMM2, RAB3IL1, PTK2B, ATP6V1F, MIB1, ZNF292, ARHGEF19, PAK1, ZDHHC4, FKBP14, AGPAT1, EDRF1, CCNY, CEP250, ZBTB4, PTBP1, RER1, INTS14, MTAP, ADGRF4, DYNLT1, DNAJC19, GPAM, PCDHGC3, COMMD9, TOM1L1, NCOR1, TMCO1, PEX19, PCBD1, GDA, DTL, RAVER1, ALG8, STARD3, CNST, TARBP2, MRTFB, WDR53, CRK, TMEM179B, NDRG3, MUS81, SELENOT, DCAF16, CNOT12, RNF114, SGF29, FSAF1, TRIM35, SCYL3, SUPV3L1, PIGX, TMEM43, ATXN7L3B, FBXL18, PRELID3B, CPS1, CTBP2, SNURF, DTNBP1, SMARCA5, C2CD5, REPIN1, RBM4, GINS1, XPA, FLYWCH1, SSX2IP, APOO, SLC2A1, INTS15, ENSA, RBM14-RBM4, MESD, COG1, ELAVL1, AKIRIN2, CYB561A3, GTF2A2, SET, COPS2, TRAPPC1, TOP2A, ZC3H13, DDX23, SS18, WWC3, SNRPF, PEF1, ZMYND11, MBD1, RPUSD2, B3GNT2, ZDHHC23, PSD3, FAF1, ATAD1, DNM2, ANAPC5, SAP18, VDAC2, PTMS, NEIL3, RPF2, SNX9, GTF3C5, PAQR3, TSFM, NUCKS1, TP53I3, CENPV, KLHL27, DHX30, ATMIN, DRG1, MFF, BCL7C, ABL1, DDA1, ADI1, AXIN1, BNC1, HS2ST1, ARNT, INTS4, SSB, PCNP, MAPKAP1, DMAC2, DCTN3, CRNKL1, SPPL2B, MYH10, SNRPC, RUFY3, SRC, CACUL1, USP39, TIPRL, GTPBP1, DNAJC21, DNAAF9, CCDC47, MED20, CNPY2, C11orf58, PTEN, ARID3A, SDCCAG8, FKBP15, AGAP3, TRIP6, PDPK1, CHMP6, NDUFA12, DVL1, TSLIG3A, ADCY3, TOR2A, AFDN, PFKP, ZDHHC16, GTPBP4, MCPH1, ZNF696, EHBP1, CCDC43, SERF2, TES, TRAPPC8, MBTPS2, JAG1, CHTF8, ZNF384, RTEL1, CEP290, NOC3L, PDCD10, RNF121, SLC45A4, M6PR, CTCF, AP1M1, SSNA1, LGR4, ENOPH1, ASB1, FOXP4, AP2B1, ZIC2, PEX11A, NSFL1C, OAS3, SUMO1, SLTM, ARL4D, KDM4C, UBALD1, AHDC1, DDX5, CYP26B1, FUCA2, PRRC1, ING1, TUBG2, MED29, CLOCK, PIK3C3, MRPS35, GANC, CARD19, PHKA2, UFM1, ATP11A, SLC25A32, WWP2, INPP5K, TAF1C, NUP214, TMEM62, PLEKHA1, TNFRSF10B, ECT2, COMT, MED7, ZNF251, VPS4B, AMMECR1L, CIZ1, SLC75A1, CDK14, IL4R, LGALS3BP, NDUFS1, RPL28, RBM4B, TM9SF2, MYO18A, PXK, PAFAH1B3, OCIAD2, TMED2, NECAP1, WBP11, AMZ2, SPRYD3, KIF2A, CPOX, SSBP1, COX7A2, ZSCAN29, ATP2C1, PRRC2C, KICS2, COPS5, DEF8, DMTF1, EPHB4, USP6NL, NEK2, TSLIG3B, TIMCC, INTS8, VAPA, HNRNPLL, YIPF5, CUL9, ATG10, DPYD, CTDSP2, ROCK1, CSTPP1, MDH1, MZT2B, PPM1G, NME6, IKZF4, IFT57, SNX3, CDV3, CLDN4, ESYT2, MPI, BAIAP2L1, PHC2, SS18L1, VEGFB, GTF3C1, DROSHA, PTPRF, MYO1B, MED10, TTLL4, ARAP3, NHEJ1, SRRM2, GAPDH, ZNF213, XRCC6, FAR2, TRAF5, ZNHIT1, IFIT1, RTCB, C11orf24, ABI1, RAB3GAP1, CAMK2N1, B4GALT6, RAB11FIP3, BLCAP, COMMD5, TSNAX, THAP9, RCAN3, CPNE8, PRRC2A, VPS52, PRKRIP1, MLH1, LARP4B, SZT2, TRAPPC3, PPTC7, RETREG2, LRRC41, AMMECR1, SLC52A2, STX6, DEDD, MRPL51, DCAF1, OASL, TMEM87A, RSBN1, MICU1, MSL2, PHF5A, SMTN, TRAPPC12, SLC41A1, MARK2, SNRNP200, ICE2, BLMH, OSBPL11, EXOC3, MTFP1, TMEM126B, ZFAND2B, PPP2R2A, NR3C1, CCDC28A, EPN2, CDC42SE1, CMTR2, MAPKAPK5, SNRPD2, PTDSS1, CHCHD1, SPTLC3, ARL6IP4, PXMP2, PC, DLAT, WDR70, UQCRFS1, EEA1, NMNAT1, SNX11, WDR26, MTMR10, ATP5MC2, ORC4, PILRB, ZBTB39, POLR3C, MTERF1, CSNK2A2, CEP350, SNAPC4, NRF1, CFAP251, PIGG, PFKFB2, MTMR14, AAMP, RNF187, HOXC9, PRXL2B, IP6K2, HEATR5B, ZCCHC3, OXSR1, RPA2, MXD1, CUL4A, MORC4, TYRO3, KAT5, B3GNT3, TNPO3, RDX, ILKAP, NHERF2, SYPL1, VPS33A, SPPL3, IWS1, LRRC1, PRKCSH, PLEKHA2, SPR, POLA1, DNAJC7, SLC38A10, CSNK2A1, NOL12, FMNL2, ADNP, RAB1B, RANBP9, LDLR, CYP27C1, ANAPC4, HSDL2, OGG1, MYO1E, ARHGEF18, SOCS6, TMA16, CLK3, SLC31A1, CAPZA1, UROD, DCP2, HCCS, CYB561D1, PUS7, ACAT2, TSSC4, PFN1, FPGS, MEN1, CRTC2, ELP1, ACADM, FBXO41, ELOVL1, PIAS2, TPD52L2, DTD1, ELL2, UBXN7, RSU1, NFE2L2, MRPS16, SPRED2, PHKG2, UBE4A, RBM27, SPTAN1, MLLT10, PANK2, BOK, GMPPB, BRD2, FADD, CDK8, CRIM1, SLC16A3, ARIH2, USP48, GNA13, SLC37A4, DNAJC11, ENDOD1, PPP6R2, SLC9A1, GNG12, ZBED2, JAGN1, CSNK1E, UBE2H, VPS28, HSPA14, SNRPA, BAHCC1, VPS51, REX1BD, GNPAT, HNRNPA2B1, CCDC163, PARN, MRPS14, SMYD5, GNAI3, SH3BP1, PPARD, ZNF875, CEPT1, PPIH, CLK2, CDIN1, PHF2, SHC1, CPTP, HS1BP3, RYBP, POFUT1, FAM91A1, HNRNPK, GNAI1, NR2F1, GPN2, PPP1CB, NIPAL3, SNAPC5, OVCA2, NSRP1, ITFG2, IQCE, GSK3B, PTS, JMJD8, CEP85, PMM1, SMNDC1, SERINC2, ARHGAP10, C6orf89, BRMS1, EPB41L5, C1orf35, PARD3, SMYD2, UCK1, HK2, CNDP2, ASCC1, MOV10, USP15, CTNNBL1, PTPA, BCDIN3D, DCAF12, MDM2, PUS7L, UBE2V2, RIGI, SIK3, SRPK1, TSNARE1, XRN1, VWA8, ANXA7, BIRC5, ACO2, ALG5, ICMT, ZNF3, MTA3, RPP38, SGSM3, ZBTB8A, SIRT7, SMU1, GFER, SZRD1, PRDX5, EIF2B1, UBTF, FHOD1, ARMH3, COG2, MEF2D, DTX4, PRMT1, PMVK, IRX3, KDM5B, BMAL1, GAB1, CD2BP2, INPP5B, SRSF4, MICOS10-NBL1, ZNF142, NARF, KLHL20, RALGAPA2, WWC1, NR1D2, TMOD3, IRS1, C1orf159, TRAPPC11, MRPL49, ADAM15, BCCIP, LENG8, IKBKB, ARFIP1, NAA25, TYW1, C1orf174, DNAJA4, FPGT, ZDHHC18, RNASEH1, ZSCAN21, FBXO38, QDPR, RPIA, EMSY, ZDHHC21, DARS1, FARP2, PRDM4, PTPN1, SLC66A1, PCGF5, RAB10, THOC7, RDH14, MAP3K4, ZMYM4, SART1, DGKA, NIP7, EXOC4, NUDT1, FBXW2, TMED5, CACHD1, POLD2, SETDB1, ACTR1A, EXOC2, PJA2, DDX41, ADPRS, BAG3, FBXL17, TMX4, LRRC59, SP110, ARIH1, NHLRC2, COPS7B, EGFR, SRPK2, AP4M1, EIF2B4, PPP4R1, REXO2, HIBADH, DUSP11, BACC1, USP3, ASH1L, HACL1, EIF1AD, SFSWAP, RABIF, YIF1A, GON4L, SAAL1, PCF11, MED8, RANBP1, PSMB3, DAP3, NOM1, SPCS3, RRP8, SRSF11, SPDL1, PHACTR4, ARL8B, DYNC2LI1, LEMD2, AP3B1, KLHL22, TUBG1, VCF1, AP3S1, CARS1, IP6K1, TPR, CD2AP, MCU, CDCA2, RPAP1, PITPNM1, FITM2, ERI3, C12orf43, NDST1, GPATCH2, SNAP47, EXT1, CTNNA1, CELSR1, OXR1, DNAJC13, IL17RC, MIMS2, CHCHD5, ATG16L1, WDR45B, MRFAP1, GPAA1, SPCS1, RNF25, NUP133, MAP2K4, GDE1, LAMB1, ZC3H7B, UBE2R2, GATC, SKA2, SLC35B4, TASP1, CHPF, PRKD2, ADK, INVS, FBXL5, ACSL3, OSTC, TMEM200B, UBE4B, PGRMC2, NCAPH, PRPF6, CERS2, RBMS1, TMEM18, MST1R, HACD2, HACD3, DDX42, MANEA, LDAH, SSR2, HIRIP3, DDRGK1, MTF2, ADSS2, NFATC2IP, C6orf120, UBE2D3, RNF10, SLC66A2, MED27, SHCBP1, TJAP1, TSPO, CCAR2, CCT4, FBXW4, SMARCE1, LGALSL, DTYMK, GNB1L, WASHC2C, ACAD10, RDH13, AP3M2, TTC7A, ZC3H18, SCAND1, ZNF335, ARL8A, MTBP, FDFT1, SPATS2L, CDK5RAP3, GALNT3, LRRC8D, RGMB, TUT4, KPNA3, GOLGA2, ANKRD13D, PRPF40A, SMUG1, POLR1F, NDUFB11, EIF2A, ZNF277, ROBO1, ALKBH5, ZBTB7A, SSU72, NFYC, ANXA5, PHF20L1, PLEKHF2, PIGQ, AGTPBP1, ADAT1, CAPN7, SUMF2, CAMSAP1, CBX1, POLR2I, DNPEP, PSMD5, TJP2, SMG7, ETHE1, PANK4, SLC35B1, ZSCAN32, PHKB, MYDGF, MFAP3L, COX14, LRRFIP2, HAS3, DDX21, GAPVD1, PFKL, G6PC3, KIF1B, ZNF778, PFN2, IGHMBP2, C1orf216, CEP57, GTF2H1, VMP1, FOCAD, PEX3, INTS2, ORMDL3, CSNK1D, GCC1, ZNF514, C9orf78, GPI, PRPF18, ATG3, RAB8A, FHL3, BRF2, YWHAG, RNF141, PSMA1, IER5, SMARCAD1, EARS2, CDAN1, PPIA, THSD1, PPIB, LBR, COMMD10, CHST3, SUGT1, AGL, TSR3, EIF4E2, ANKEF1, GORASP2, HR, PARP6, TMEM11, MAPK8, PSMD7, HBS1L, FSTL3, SNN, DERL1, VTA1, STAMBPL1, CSNK1G3, TMEM185B, BECN1, ZNF358, IGSF8, DAZAP2, VKORC1, TMUB1, RBSN, MAPK12, ZNF791, NOPCHAP1, TMEM243, GGA1, DYNC1LI1, GMEB1, ANAPC2, TMEM54, TPD52, INTS11, THAP1, EIF6, A4GALT, URM1, DHCR24, TCERG1, MPZL1, CASP4, ANKS1A, MTG2, FBXO30, CCNC, VPS72, SHFL, NAV2, RRP7A, NOL8, SH3PXD2A, BAP1, TMEM51, NPHP4, TMEM128, BRK1, NUP37, COIL, GUCD1, FOXJ3, VWA1, UMPS, TACC2, ZNF473, XPO7, NGRN, MKRN1, POLE3, HDAC7, BORCS8, VSTM2L, SDC1, NABP2, C6orf62, IDE, CARMIL1, GOLPH3, NANS, PRPF38B, EIF2S3, TMEM40, USP4, TBC1D9B, SMIM29, ADIPOR2, ZXDC, ATF7, DIPK2A, TMEM126A, KAT2A, FBXO25, SNX4, THOC1, XPR1, CPAP, TBC1D5, TMEM184A, EIF4ENIF1, SAFB2, SEC22A, ME1, RRAGA, ZNF639, HDAC2, AP2M1, EZH2, RIN2, ECHS1, TAX1BP3, RAD9A, SUPT6H, PRPSAP1, EIF3I, ABHD13, RNF14, TBC1D10A, PPIL2, MTCH1, TP63, PSMF1, PNPT1, E4F1, FKBP10, CLASP1, SAFB, SH2D4A, TMEM175, SLC16A1, RAB2A, PDE6D, MTDH, BAG6, ZNF451, BCL2L1, UBAC1, STK25, MPHOSPH8, FBRS, GALNT11, SMAP1, STRADA, HNRNPR, ANAPC16, TSHZ1, WDR75, DGKQ, YEATS2, OGFR, TBC1D10B, TAB1, MAP3K5, ATP6V0A1, TNFAIP1, CSTF1, PTPN3, PRNP, CNOT2, DLD, MPLKIP, RAB11B, WDR81, NUDT21, TMEM70, ANP32A, STK38L, TMEM41A, NELFB, DSN1, TBL1XR1, RSRC1, EHF, FASTK, AGPAT2, SPIDR, DUSP5, ETFA, ZRANB1, PPDPF, KANSL1, NRDC, GJB4, PGD, MANBAL, THYN1, ATP6V0D1, HTR7, GTPBP8, PNKD, WRN, BPTF, CIAO2A, AGK, KCTD5, ZNF202, CDIPT, CARHSP1, MARCHF5, RANBP6, RELCH, DDB1, RPLP1, FAM120C, HELQ, ZBTB5, TFIP11, POMGNT2, CAPZB, LLGL1, RAD54L, PPAT, PSMG1, THUMPD1, TSTD2, ADAR, ARL5B, NUP107, DGAT1, DALRD3, SND1, CEP120, COQ7, DOP1A, ELMO2, RCC1L, TMEM203, RAB5C, CSNK2A3, RUNX3, PNO1, EI24, PTBP3, TRPC4AP, ITPR1, PDCD7, EFTUD2, PHKA1, HDLBP, DCAF6, PATJ, OPN3, ARL6, EMC4, DFFA, MDC1, PIKFYVE, FLII, MLX, USF1, HYOU1, SLC45A3, SPAG5, FAXC, MAF1, VPS8, GNL2, EMC8, NOL6, MRPL27, SLC35B2, SLC67A2, PCSK7, RFC2, SNRNP70, JOSD1, EML3, GALNT10, DENND4B, PHF14, AMFR, POLR3A, LSG1, ETV5, IST1, STK24, TAF12, MED18, ZBTB43, NENF, OAZ1, KIF15, TCEA2, ZGPAT, MFN1, SUPT20H, ORC3, TENM2, MPHOSPH6, ARFGEF3, ZC3H7A, TNFRSF6B, GPBP1L1, MIMS1, ABCC10, MTMR9, SMARCC1, MTA2, CARNMT1, FXR2, PKP4, TMEM107, TAF1A, TM4SF1, TXNRD2, R3HDM1, NUDT16L1, JPT1, SHARPIN, DDX27, TBC1D4, WDR43, CEP76, SRP72, ABCB7, CCDC24, VPS35, SCYL1, SH3GLB1, ARL3, DNAJC30, PLXNA1, PSMB7, CDH3, IFT122, PPIP5K2, LHFPL2, DUSP7, ZNF24, STUB1, ANKRD52, HAGH, GOLGA7, DNTTIP2, GPX4, ARMC1, RFC1, LUC7L2, ANP32E, USP37, EHMT1, HROB, MIEF2, MED28
Column: 41598_2017_19010_MOESM4_ESM.xlsx-p-value-Unnamed_9
Caption: cell lines. Based on that, a ranking of all DEGs was produced (Supplementary Table **3**)  Supplementary table 3A

Genes (10): ACSM5, ICOSLG, ARL9, COMP, SCNN1G, CYP2F1, HTR1B, UBXN10, B3GALT1, SLC35F1
Column: 41598_2017_19010_MOESM4_ESM.xlsx-p-value-Unnamed_11; 41598_2017_19010_MOESM6_ESM.xlsx-Coding-Unnamed_30
Caption: cell lines. Based on that, a ranking of all DEGs was produced (Supplementary Table **3**)  Supplementary table 3A

Genes (551): STK33, SHANK1, CLXN, RFLNA, GABBR1, SAA2, CA9, EOMES, FCRLA, TMEM8B, PDZK1IP1, HTRA1, C15orf62, ZNF606, IL36G, SYNPO, WNT3A, GPRC5C, DENND6B, HOXB4, RPL39, IL1A, PTPRH, EDNRA, SPANXB1, DCHS1, IL1RN, ICAM5, HLA-DRB1, SCG5, IGFBP4, VNN2, BCL2A1, LOC102723564, GARIN5A, IL4I1, CHCHD10, ADAM23, IGIP, SEZ6L2, SOCS1, IL22RA1, ADGRF1, AS3MT, ADARB2, CAMK1, ASIC1, PGLYRP4, MELTF, TPPP3, PLPPR3, CYS1, MNX1, NPAS2, GOLGA8A, HS6ST3, SLC2A12, SLC13A3, RUMY2, HIF3A, C1QL4, NAA11, CSF3, DAW1, DLGAP3, PCSK4, TERT, RIPPLY2, ATP2C2, AP3B2, FCGRT, PPM1J, MESP2, P2RY1, DNAL4, LEFTY1, TNFRSF6B, ARHGEF25, CFAP73, UBE2L6, H1-0, PODXL2, USH1G, NSUN7, CEBPD, CYSTM1, ABHD14A-ACY1, PGCKA1, EMB, NDRG4, BBC3, AGAP6, ARHGEF10L, DMD, DNAH6, ANKRD29, SLC35E2B, S100A7, TYMP, PRSS12, LAMP3, ERFE, CR2, NUAK2, TXNIP, TMEM42, SKAP1, THNSL2, PCDHGC5, CYP11A1, STMN3, ADAT2, NSMCE1, CFAP70, MMP11, CFAP53, NMNAT3, POF1B, GP5, IL16, KRT31, PRCD, KREMEN2, GDF15, TCIM, BTG2, PNMA3, NDNF, TNNT1, APBB1, ANGPT4, HAS3, RIMS3, LOC728392, H2AC13, SOWAHA, CTSF, EGF, CXCL9, CDK5R2, IGFBP3, SPACA6, EPHA8, CD40, ALDH4A1, ADAMTS20, TIGD1, SCARA5, GAA, ENTPD3, COL8A2, TSBP1, ENPP1, HLA-DQB2, ZNF711, CES3, ADAM32, TAGAP, ACSS3, WNT2B, RIMS2, ERICH2, SEMA4G, KCNJ12, ANO4, C8orf34, PLTP, VWA5A, CTXN1, NALF2, ISG15, SLC27A5, CCIN, ICAM2, PEAR1, L3MBTL1, IL20, CAMK2A, H2AC17, PCDHB6, ASCL5, HES4, NAT14, SPATA18, LOC728743, ESPN, KCNT2, SCART1, GASK1A, GJB6, PIGZ, PLAU, SDHAF4, FOSB, C1orf115, MRM1, ALOX5, PGAP4, SP6, SPARC, COL3A1, CHRDL1, ACTN3, NIPAL4, PLEKHB1, TMEM74B, CYP2S1, ABCG1, IRF6, LRRC23, ZNF844, RCBTB2, LARGE2, DKK3, PON3, FGF18, C1QTNF1, ARMC10, C19orf73, SLC43A1, KCTD13, H2AC6, RP1, IL12A, TPK1, CSTA, KIRREL3, PIF1, PATL2, H2BC17, HES2, WNT10B, MMP7, LBP, GABRR2, KLHDC9, ANKRD6, TMPRSS15, DMBT1, CFAP251, BLACAT1, TRDN, PI3, OSCAR, ANO3, PCBD1, PARVB, HNF4G, OR56B4, SLC10A6, FES, PGGHG, VSTM5, TPTE, KLHL6, CXCL11, ITGAX, NPR2, GBA3, H2AC25, SEC31B, LBX1, SHROOM4, HLA-DRA, PLEKHG4B, KYAT1, TFAP2E, ANK2, TXNRD3, APOE, HOXB9, CBY2, CD72, SMIM2, MCTP1, IL24, FNDC4, DNPH1, RSKR, SNCAIP, SOX11, PAIP2B, SCUBE3, BEX1, CA3, HSPG2, CPNE4, RFX8, MAP3K12, LTBP4, H1-2, PDE4B, IL13RA2, CBARP, PAPPA, RGS16, POU6F1, RPL3L, IFI6, RAB3A, ANO5, CDPF1, QPCT, EPOR, SELENOW, ENO4, SAA4, MAPK15, MAGI2, BTBD18, SP8, DACT3, GPR85, SCD5, SAA1, S100A9, CBLN4, MYOM3, MRNIP, CTSB, ZNF385B, ZKSCAN7, ANKLE1, TMEM61, TRIM45, ARMCX2, ZNF775, CACNA1I, C2, ZNF138, ADGRL3, PET100, SCN2A, SELENOM, CDK15, SLC25A42, CRYAB, TLCD5, FBLN7, PROCR, BEX3, TNFRSF25, HSPA1L, IGSF11, CCDC110, KRT7, ELOVL3, IFI44L, TRABD2A, HOXB8, CLK1, PPP1R27, AIFM3, COLEC11, HLA-DMA, KRT17, ZNF763, MDK, SALL4, MME, SAT1, EGFL7, LCP1, S100A12, ZFP90, IL1B, OLFM2, PCYOX1L, ARPC4-TTLL3, TMEM225B, MSLN, FGF13, ISL2, PPP2R2C, CDHR1, CD74, GPM6B, FADS6, ASGR1, ASNS, MORN4, IL12RB2, TRPM4, SERPINB7, SRPX, HLA-DMB, CPN2, ZP3, KRABD1, PILRB, HES7, NME8, KRT6B, C6orf163, SPRR2A, MIXL1, APOB, DEPP1, FABP6, NME4, CCL20, TMEM255B, NR1H4, PABPC1L, GPR141, PPP1R1B, ASXL3, MYCL, KIF21B, PCSK1N, TRPV1, RGS3, BANK1, KCNG1, MACROD1, MGAM, FGGY, LOC101928044, IL21R, SLPI, TSPOAP1, RILP, MAGEC2, ZNF577, RASL11B, RGS2, H1-3, HSD17B8, FCHO1, GAREM2, RAB6B, FBN2, P3H3, GSDMB, LDHD, SULT1A1, POPDC2, SCUBE2, F8A1, BCL7A, APLN, CYP24A1, B4GALNT4, SRGN, ACAP1, BRSK1, C3orf18, FEZ1, KRT34, EML2, KCNJ10, EFCAB12, SPATA25, FTCDNL1, ART1, TMCO6, HDGFL1, CC2D2B, RGS9, IL33R, HLA-B, ZNF750, IFITM3, GRB7, FAM156A, TNFSF12, HEPHL1, NOS3, DCAKD, THBS4, UBAP1L, PCDHA11, SOBP, MEX3A, OTOGL, RGL4, SLC16A14, MXD3, LCN2, FPGT-TNNI3K, HBE1, RAMP2, DLG4, SPACA9, ESRRG, LYPD6, CERS3, ID3, GRHL3, ADRB1, CACNA1S, ING4, ITPRIPL1, SHF, LRRC75B, SERPINE1, ARRDC4, CIMIP6, ACP5, KRT86, ZBED8, S100A8, LENG8, P2RX5, CXCL10, SMO, CDC42EP5, SOX2, VWDE, RSRP1, C1QL1, MAGEA4, ARHGAP22, MESP1, IFITM1, ALOX5AP, CRYL1, SAMSN1, HAGHL, CCN6, G0S2, ZNF442, ARHGAP24, BATF2, TMC4, FRAT2, YJU2B, VNN1, DUSP22, H2BC26, SIRPB2, SIGLEC1, RGS14, FRAT1, DLL1, RGMA, ODAD1, CXCL3, SLC2A3, HSD17B2, CADM4, PAPPA2, HOPX, OAF, OSBP2, LHX6, PTP4A3, MYRF, CAPN12, SPOCD1, HOMER2
Column: 41598_2017_19010_MOESM4_ESM.xlsx-p-value-Unnamed_13
Caption: cell lines. Based on that, a ranking of all DEGs was produced (Supplementary Table **3**)  Supplementary table 3A

Genes (1035): PIP5K1C, SLC25A38, HERPUD1, TPBG, UNC45A, RNF187, MMS19, PRXL2C, LATS2, XKR8, EMC3, TMEM214, ZC3H3, KRT10, MMUT, PPP1R13L, MAP2K3, SNX21, PSMB10, PATZ1, WDR46, CEBPB, ZNF500, ZBTB17, PTGES, S1PR3, NUP62, AFTPH, OBSL1, HSF1, VPS26A, CAPN1, PSMD3, MAPKAPK2, ALG2, UVSSA, ZMYND19, TRIP4, GNA11, USP19, GOLM1, ADIPOR2, NRF1, VPS4B, SPRYD7, ADPRS, TBL3, CNOT3, IARS1, MAP2K1, B3GALT6, PHF19, DENND1B, MAP3K6, TXNDC11, ZBTB7B, TMED2, GMPPA, ALS2CL, ZNF160, NFKBIB, TAF6, SCRIB, PTPRU, PRMT6, MRS2, RAB11FIP5, CHUK, ANP32A, ZSWIM8, FAF1, RAE1, IRS1, KANK1, UBA1, DDX27, APPL2, SYVN1, NUP43, FH, ZC3H12A, CUL1, MROH6, WNT7B, SLC39A7, ELK1, SLC44A2, PTDSS2, MPC1, MRPL27, ZC3H11A, ZSCAN22, NCKIPSD, ALKBH4, STK39, THUMPD3, SMAP1, ARHGEF18, CTNNBL1, ARFGEF2, PIAS1, SVBP, MIS12, U2AF2, CES2, KIF3C, LSM14A, E4F1, TPST2, ATG9A, OSBP, CCDC8, LDAH, MED12, GNA12, NXN, EXOC7, NIBAN2, MRC2, ERBB2, EDC4, MFSD2A, CTBP1, AARS2, ESS2, SERPINE2, PFKP, NUMA1, PDHB, WDR45B, GRPEL2, FBXW5, ARHGEF10, RRP1, RUSC2, NCBP3, DAZAP1, CHMP4B, FAM174C, LPCAT4, RING1, WASF1, KCTD2, MTMR12, MMAB, SNF8, ZCCHC2, SRA1, PLBD2, TIMM13, ARHGEF1, SLC35B1, ZNF646, CAPZA1, NARS1, RAB1B, MRPS9, USP18, NUBP1, TSLIG3B, SCAND1, MCU, RCC1, AAGAB, DCTN6, TCHP, USP10, TMEM222, SLC30A9, ACAD9, LETM2, DEK, TFPT, ZMAT2, ZFYVE9, HDAC1, KCNN4, SKIC8, XPO5, SLC10A3, RCL1, GON4L, MCFD2, MCAT, HDGFL2, GLCCI1, TATDN2, PRDX1, KANSL3, KRI1, RUNDC1, B3GNT9, SAP30, SLC27A4, MAP2K2, DSTN, FAM120AOS, KIFAP3, SLC41A3, F12, GPS1, FOXK2, AMPD2, CSK, API5, CWC22, BTBD9, VARS2, CYB5D1, COQ3, KCNK1, CCT5, FADD, MAP7D3, SEC24B, BRF2, EXOC6, ABCC10, RNF40, ITGA5, ELP3, MICU2, DDX47, PRSS23, PHLDB1, BUD13, ARHGEF7, TMEM141, EVA1A, EPN1, RAD21, MBD1, SLC38A5, HNRNPUL2, IWS1, SMARCA2, MGAT5B, CCND3, ZNF707, SNX11, COPS5, HACD2, UBE2N, STEAP3, UQCC6, PTTG1IP, MVD, TTC7A, ANTXR1, STRIP1, FANCI, DNAJC6, RECQL, PTAFR, ZNF746, SMIM7, CCDC9B, C11orf24, TBC1D10B, RAP2C, ZYG11A, SYTL3, NAIF1, PDLIM1, PRR3, JRK, UPF1, HAT1, CDK5RAP1, ARFGAP1, CDC42SE1, FOXP4, AKIRIN1, MRPL38, PHTF1, TAP2, TSR2, NUP58, MYO1D, ZDHHC3, PABPC1, TARS3, TGIF2, CABLES2, TACC2, PSMA4, BRD2, AVL9, PPP2CA, AURKAIP1, CAMSAP1, EXTL3, KDM5A, RNF10, PRPF18, UBAP1, SERINC2, NOA1, ANGEL2, IFT122, PIP4K2C, TSSC4, SGSH, SCARA3, PDLIM7, PLEKHF1, WWTR1, CTSL, WDR13, TBC1D15, ARHGAP10, MLH1, DNAJC14, DAXX, MYD88, EIF2AK1, RNF25, ERCC3, PPP1R9B, YY1AP1, SNX7, KCMF1, NCLN, VAPA, DPP9, SMG5, LHFPL2, SMARCB1, SNRPB, WDTC1, ATP5F1A, ANXA7, MBD5, CMTR2, FEM1A, EIF1, ARMC7, MST1R, NARF, UBE2K, ZNF41, PRKACA, TM9SF2, LDLRAP1, SUMO3, ARAP1, RPS6KA1, ELFN2, SLC37A2, ESF1, RALBP1, SLC25A25, KIF1C, PTK2B, IARS2, AFG3L2, ZNF581, MLLT1, ATP6V1C1, ZNF655, GALNT14, U2SURP, NUDT5, CDC50A, TTC27, ITPRID2, VAMP3, NXT1, ARAF, PGM2, ECHS1, PRKCSH, NELFA, NET1, ATXN2L, RITA1, TMEM120B, COPB2, MOB1A, BTBD1, PRKCE, ZNF34, TMBIM6, MYO19, CLCN7, CCDC91, SOX7, WNT7A, DGKD, RAD23B, CAPN7, LLGL2, ARFGEF1, MADD, ALS2, BRD10, TP53BP1, SMURF1, MCRS1, PSMC3, CTPS1, COG1, PPP1R15A, NDST1, DHX32, PEPD, DBNL, MAML1, CRKL, FLI1, SEC13, PC, NOTCH1, SCAP, XPO6, C6orf47, STX6, DNAJB6, UBE2L3, NHLRC1, SLC35E2B, GOSR1, DXO, CYB561, MAP7D1, SLC12A9, VPS37C, SPAG9, GTF3C5, TUSC1, COL5A1, NANS, XRCC6, WDR6, AGO3, MRPL49, IMPDH1, MTG2, CRTC3, BTN2A1, C1orf52, TINAGL1, SNRPD1, COQ4, DCUN1D2, COG8, R3HCC1, EID2, PAGR1, MED4, EXT1, TJAP1, CANX, DERL1, DAP, MCAM, HDAC2, DOLK, MBD2, TRPC4AP, IDH3A, DHX16, DGCR2, CYFIP1, EED, CTDP1, TMX4, RNF113A, PPP6R1, CNP, MGRN1, TEAD3, MRPS24, ZBTB45, PITPNM2, PSEN2, TRIM47, ACTR5, EIF4A3, SLC30A6, RRAS, ZBTB7A, MAZ, PUF60, SENP2, WHAMM, CYLD, PSMB6, COL6A2, TULP3, AGAP3, ANKH, TAF1B, DMWD, OGFOD1, TACC3, HDAC4, FASTKD2, PTPN2, IP6K1, ZFAND2A, USF2, AFG1L, PRKAB1, KLHL18, CDC42BPG, TBC1D23, ZKSCAN5, DCUN1D5, ISYNA1, PSMD14, PIGO, PCYT1A, YIPF3, ATP1A1, SH3GL1, ZNF460, MED29, CCT3, GAREM1, EHMT1, TRAPPC12, GGA3, VCF1, RBM22, RPS6KC1, DHX34, DPAGT1, MBOAT7, HOXB7, CNOT10, NOLC1, TBCD, GTF2H1, SRPRB, CYTH3, SRP68, EPHB4, GGCT, SREBF1, TOMM70, NLN, FAIM, ANP32B, TIMM29, ANXA3, RBSN, UAP1, ATG13, IRF2BP2, COQ7, TOR1A, TFDP1, EPS8L2, PRKCD, TIGD5, SIK2, SPTBN2, CERS2, SRF, CIZ1, DENR, ANKRD11, KCTD12, PIP4P2, SDHAF2, POLA2, TRIM32, FNBP1, TEFM, ELL3, SPAG5, ARNT, CFL1, GTPBP4, STAT6, ZNF76, BCL2L1, CFAP184, NUP88, NSD3, GRIN2D, USP3, EIF4E2, ATXN7L2, TAOK3, KRT81, COPS4, C11orf58, TRIM6, ELP1, RTL6, VAV2, CDK5RAP2, PPP6C, INSIG2, SREBF2, WDR1, RNASEH2C, RB1CC1, FZR1, WDR55, ZNF517, SLC43A3, SARNP, NECAP2, BICRAL, SMPD2, RFK, BET1L, PGRMC2, UBE2Q1, STIM1, OTUD5, PPIL2, NRDC, MAP2K7, JHY, UBTF, CD63, DIABLO, PANK3, KDM1B, ARHGAP17, ATG3, IL32, PDE5A, AP2A1, FYTTD1, TAX1BP3, SPNS1, CHCHD3, HBS1L, HERPUD2, FAAP100, ZNF718, TRAK1, NACA, DYRK2, TPD52, TCF20, R3HCC1L, RBM6, GUCD1, BAHCC1, RHOA, TRIM11, NEK4, RIC8A, PPTC7, CTNNAL1, DNAJC5, COMMD8, HDGFL3, HAPSTR1, KAT5, TFE3, RYR1, VPS29, VCL, EHMT2, UNC13B, MAGT1, ZNF263, MAU2, CTDSPL, EOLA1, ANKMY1, GPRIN1, ERAL1, SF3A2, TRUB2, HMGXB3, TOP3A, CNDP2, ALDH3A1, MAST2, PLCB3, PI4K2A, SCP2, GPR161, PET117, ASB6, E2F1, ZFAND3, SMOX, NFE2L2, PPARD, H3-3B, TBC1D25, CNN3, FURIN, STYK1, MAGEA6, MTCL1, GET4, FASTK, STAT5A, LENG9, HECTD3, ACOX3, SKI, RANBP3, JPH2, HOXC13, PRRC2A, ARL2BP, EXOC1, GLTP, CTNNA1, CDK9, TSPAN6, PEX26, TES, COG7, ZFP1, ADD1, PITHD1, FAM131A, MBD3, RTCB, ABCB8, POMP, AHCYL2, AKT2, TREX1, PPFIA1, FADS1, AIFM1, GPAT4, EXOSC10, RBP1, AMFR, ZFPL1, AAAS, RARS2, PDXDC1, SNX30, NDRG1, COG4, AHCYL1, ADAM9, RNF24, DAB2IP, SMU1, CNKSR1, CTR9, MED16, FBXO7, AKT1S1, RAC1, CEP250, DCAF10, RFFL, MKRN2, ANXA11, RAB3GAP2, YWHAH, CSNK2A2, OGFR, SLC7A1, DAPK3, B3GNT3, NDFIP2, MAGEA3, TPRN, WDR82, CD320, RAF1, EFEMP1, EIF2AK3, WDR26, PACS1, ORMDL2, RNF115, OXLD1, SOX13, ADORA2B, CPSF1, GPD1L, YAP1, TBC1D17, NSFL1C, SORBS3, USP54, EPB41L5, STX18, LRRC47, RNH1, ICMT, ZSWIM9, SURF4, CRAMP1, USP11, UBE2D3, NRBP1, TAX1BP1, ILRUN, HYLS1, PSMD4, ZNF134, ZNF280D, UCK1, KDSR, ZHX3, TBC1D2, ANAPC5, TIMM44, ZNF274, WTIP, PLA2G15, LRRC42, ABL1, SFSWAP, YTHDC1, TADA2B, IDH3B, CAPN2, GHITM, RBM19, NFYC, ADGRG6, DYNC2I2, TNFRSF21, ALDH18A1, UBQLN1, SNX13, SCAF11, XBP1, CHMP6, IKBIP, MIGA2, PGP, MYNN, FICD, PPP2CB, PSMD5, EPS8, PKP3, ALDH16A1, FUT4, RPS19BP1, MGLL, LPAR2, RNF20, BAG2, SPAG7, OTUD4, DPH1, ALDH9A1, ZNF787, GORASP1, ADO, ERMAP, ABHD16B, EIF2AK4, JMJD8, PATL1, SRSF9, STOM, IRX2, ARL1, RAB35, ATP11C, PCSK7, PIGG, TFG, SCAF1, SLMAP, IPO9, IDH3G, CRK, UBTD1, SMIM12, GSK3A, FSCN1, ALG9, MRFAP1, CNNM3, NAPA, MRPS34, CLPTM1L, DDX19A, MAT2B, PSMG1, SMIM29, ALAS1, TUBB4B, HPS6, SLC35A2, HGS, KLF16, MEF2D, PLEKHM2, TIMM23, FARSA, POLR2L, IRF2BP1, FLCN, PPP1R8, PAM16, MAP3K11, UFC1, ITPR3, CLCN3, TSKU, KIAA1958, AP2B1, DDI2, NAB1, CYBC1, CYP27B1, HACL2, PROSER2, RCC2, PPP1R11, BRAT1, HM13, THAP7, RHOF, DCTN5, TTC1, TMEM117, RPL15, CAPZA2, FBXL12, RDH14, PDE8A, SLC25A10, CLINT1, LMNA, SMAD2, DSN1, ACER3, UQCRB, PXN, GSTO2, CYREN, LYPD5, CASP3, TEF, DCLRE1A, ERGIC1, ASCC2, IMMT, CDKN2C, BCCIP, PDCL, CAPN5, ARMH3, LIMK1, PDXK, FBXO42, SLC8B1, EEF2, KLF8, PLXNA1, FHIP1A, RPP38, CXXC1, GOT2, CARD10, GIT2, PRKD2, ARID5A, UBALD2, CDC42, TACO1, ATXN7L3, UBAP2L, ABCC1, PAF1, RTF1, SLC16A3, DCAF7, PMF1, ASAP2, HS3ST3B1, RIC1, SMYD2, TRIM8, ATG101, TADA2A, DHX30, FANCC, ARF3, CCNY, KDM5C, SLC46A1, ACAA1, ITCH, LNX2, GRPEL1, MLLT10, PJA1, COPB1, CRTC2, SLC25A5, SPSB1, PAFAH1B1, DGAT1, CAP1, TPX2, CTDSP1, NAA60, LRRC45, LRRC8E, CCDC24, ZNF689, HIRA, WFS1, PNPLA6, ARIH1, GRB2, TMEM245, FAM193A, PMM2, PHC2, RXRA, EI24, SLC35A4, SMYD3, DLGAP4, CDON, FHIP2B, SNAP47, PHKG2, GLA, MTCL2, TMEM198, SLC66A1, TMEM268, SUGT1, CLCF1, MRFAP1L1
Column: 41598_2017_19010_MOESM4_ESM.xlsx-p-value-Unnamed_14
Caption: cell lines. Based on that, a ranking of all DEGs was produced (Supplementary Table **3**)  Supplementary table 3A

Paper: PMC5792437 (part 20 of 66)
